Gene lists read by software from the paper's tables and supplementary files (Rummagene). Names were converted to human gene symbols, whatever the organism studied; row order is not kept.

Genes (9): CXCL10, IL6, GFAP, AIF1, CXCL12, DLG4, SLC17A7, IL17A, CD68
Column: 12974_2026_4016_MOESM3_ESM.xlsx-fig2-2A

Paper: PMC13810702
